Paper: PMC2935385
Gene lists read by software from the paper's tables and supplementary files (Rummagene). Names were converted to human gene symbols, whatever the organism studied; row order is not kept.

Column: pone.0012616.s004.xls-GenesNormalTumor_txt-Unnamed_1
Caption: of P<0.00001 and Δβ >0.17, 1,353 CpG loci (corresponding to 1,134 genes) were identified (**Table S1**)  (0.24 MB XLS)  Click here for additional data file
Genes (1062): ABCA3, ABO, ACADL, ACER1, ACKR1, ACOT11, ACOT12, ACOX2, ACSL6, ACTC1, ACTL6B, ACTN2, ACVR1, ADAMTSL1, ADCY8, ADCYAP1, ADD2, ADGRG5, ADORA1, ADORA2A, ADRA1D, ADRA2C, ADRB1, ADRB3, AEBP1, AGAP1, AGPAT2, AHSG, AIM2, AJAP1, AKR1B1, ALDH1A2, ALDH1A3, ALDH5A1, ALK, ALOX15, ALPL, ALX4, ANGPTL2, ANGPTL5, ANKRD40CL, ANKRD45, ANXA9, AP2A2, APBA2, APC, APCS, APOBEC3C, ARAP3, ARF5, ARHGEF25, ARHGEF7, ASCL2, ASTN2, ATP1A2, ATP2B2, ATP4A, ATP5MC2, ATP8A2, ATXN10, B3GNT3, BARHL1, BARHL2, BCAS1, BCL2, BDNF, BHMT, BHMT2, BMP3, BNC1, BNIP3, BPI, BPIFA1, BPIFB2, BST2, BTG3, BTG4, BTNL2, C1QTNF5, C1orf52, C22orf23, C22orf31, C5AR2, CA3, CABP7, CACNA1A, CACNG6, CADPS, CALCR, CALN1, CALY, CAMK2A, CAPN9, CARD11, CARTPT, CASP2, CATSPERT, CAVIN2, CAVIN3, CBLN4, CCDC178, CCDC181, CCDC197, CCDC8, CCDC80, CCK, CCKAR, CCL1, CCL13, CCL18, CCL7, CCND1, CCND2, CD1D, CD248, CD300E, CD300LB, CD33, CD34, CD37, CD40, CD48, CD72, CD8A, CD9, CDCP1, CDH13, CDH26, CDH5, CDH7, CDK5R1, CDK5R2, CDKN1C, CDO1, CDX2, CEACAM3, CELSR3, CFAP107, CFAP44, CFAP45, CGB2, CHAT, CHGA, CHGB, CHL1, CHODL, CHRNA4, CHST2, CHST4, CIDEA, CIMAP2, CKMT2, CLCA1, CLDN15, CLDN16, CLDN9, CLEC11A, CLEC1A, CLEC4C, CLIP4, CMKLR1, CMTM5, CNN1, CNR2, CNRIP1, CNTN2, CNTN4, CNTNAP2, CNTNAP3, COL11A1, COL11A2, COL16A1, COL1A2, COL23A1, COL5A2, COL5A3, COL6A2, COL6A3, COL9A1, COLEC12, COX7A1, CPA3, CPLX2, CPNE8, CPT1B, CPT1C, CPXM1, CPXM2, CRABP1, CRAMP1, CRCT1, CRH, CRHR2, CRIP3, CRISP2, CRMP1, CRYGC, CSF2, CSMD1, CSRNP1, CTIF, CTNND1, CTPS1, CTSA, CTSG, CTSK, CTTNBP2, CUEDC1, CUL7, CX3CL1, CXCL17, CXCL6, CYGB, CYP24A1, CYP3A43, CYP7B1, CYRIA, CYTL1, DAB1, DAPK1, DAPP1, DCAF12L1, DCC, DDAH2, DEFA1, DEFB103A, DEFB106A, DEFB118, DEFB119, DEGS1, DENND2D, DES, DGKI, DIO1, DIO3, DIRAS3, DLK1, DLX5, DMBT1, DMRT1, DNAH5, DNAJC5B, DNASE1L2, DNM3, DOCK2, DOK5, DPH1, DPP4, DPP6, DPYS, DPYSL5, DRC2, DRD2, DRD5, DSC1, DSC3, DSE, DYDC1, DYNC1I1, DYNLT5, EBF1, ECM1, EDN3, EDNRB, EEF1A2, EFCAB3, EFEMP1, EFEMP2, EFS, EGFL7, EGFR, EGR2, EHF, EIF5A2, ELN, EMILIN1, EMILIN2, EMILIN3, EML1, ENPP2, EPB41L1, EPDR1, EPHA1, EPHA10, EPHA5, EPO, EPSTI1, EREG, ETS1, EVC2, EVX1, F2RL3, F7, FABP5, FAIM2, FAM107A, FAM135B, FAM163A, FAM193A, FAM20A, FAM222A, FAM43B, FAM78A, FAM89A, FAXDC2, FBN1, FBN2, FBXL22, FBXO6, FBXW10, FCGR1A, FCGRT, FCN2, FERD3L, FES, FEZ1, FFAR2, FGD4, FGF10, FGF2, FGF6, FGFR1, FLG, FLI1, FLRT2, FLT1, FLT4, FMO2, FNDC7, FOLR1, FOSL1, FOXA2, FOXD3, FOXE1, FOXE3, FOXF1, FOXF2, FOXG1, FOXL2, FSD1, FSHB, FSTL1, FUOM, FURIN, FUT2, FZD2, FZD9, GABBR2, GABRG2, GABRR1, GAD2, GAGE4, GAL3ST3, GALNT17, GALNT5, GALNTL5, GALR1, GAMT, GAPDHS, GAS7, GATA4, GATAD2B, GBGT1, GBP4, GBX2, GDA, GDF10, GDF7, GET3, GFI1, GGT5, GHDC, GHSR, GIMAP5, GJA10, GJA4, GJD2, GJD4, GLP1R, GNG4, GNLY, GPC2, GPLD1, GPM6B, GPR150, GPR180, GPR25, GPR6, GPR62, GPR75, GPR83, GPR88, GPX7, GRB10, GRIA1, GRIA4, GRIN1, GRIN3A, GRM1, GRM4, GRM6, GSC2, GSDME, GSTM5, GSTP1, GSX1, GTSF1, GTSF1L, GUCY2D, GYPC, H1-1, H2AC15, H4C13, HAAO, HAND2, HBA1, HBA2, HBQ1, HCN1, HCN4, HDC, HES6, HHATL, HHIP, HJV, HLA-DRB5, HLA-G, HMGCL, HNF1B, HOXA1, HOXA13, HOXA4, HOXA5, HOXA7, HOXA9, HOXB13, HOXB4, HOXB6, HOXC8, HOXD10, HOXD11, HOXD12, HOXD8, HOXD9, HPCA, HPD, HPSE2, HR, HRH3, HS3ST1, HS3ST2, HSD17B6, HSPA12B, HSPA2, HSPB2, HSPB6, HSPBP1, HTR1B, HTR7, ID4, IFNL3, IGF2, IGLL1, IHH, IL11RA, IL1A, IL23A, IL32, IL4I1, INA, INHBC, INSRR, IQCF2, IRF4, IRF6, IRF8, ISL1, ISLR, ISM2, ITGA1, ITGA4, ITGA8, IVL, IZUMO2, JPH4, KCNA1, KCNA2, KCNA3, KCNA4, KCNA5, KCNA6, KCNAB2, KCNAB3, KCNB1, KCNB2, KCNC1, KCNC3, KCNC4, KCNE3, KCNG3, KCNH4, KCNH7, KCNH8, KCNJ10, KCNJ2, KCNJ6, KCNK12, KCNK3, KCNK9, KCNN3, KCNQ1, KCNS2, KCTD14, KCTD8, KHDRBS2, KIF12, KIF5A, KIR3DL1, KISS1, KIT, KL, KLF1, KLF14, KLF3, KLHL21, KLK2, KLK3, KRT1, KRT16, KRT19, KRT4, KRT82, KRTAP6-2, L3MBTL4, LACTB, LAMA1, LAMA2, LAMA4, LARP1, LCAT, LCE3C, LCP1, LCP2, LDHAL6A, LEFTY1, LEFTY2, LEP, LGALS3BP, LHCGR, LHX1, LHX3, LILRA1, LILRA2, LIMS3, LIN28A, LMAN1L, LMOD1, LPA, LPL, LRFN5, LRRC15, LRRC3, LRRFIP1, LRRTM1, LSAMP, LTA, LTC4S, LY6K, LYN, LYPD5, MACF1, MACROH2A1, MADCAM1, MAK16, MAMDC2, MAPK13, MAPK4, MAPRE3, MAS1, MAT1A, MBTD1, MC3R, MCAM, MERTK, MFAP4, MFRP, MFSD1, MGMT, MKX, MLNR, MMP14, MMP19, MOV10L1, MOXD1, MPI, MPO, MSC, MSX1, MT3, MUC17, MYH1, MYLK, MYO16, MYO3A, MYOD1, MYT1, NAALAD2, NBL1, NBPF15, NCALD, NCAM2, NCKAP1L, NDRG2, NEBL, NEFH, NEFM, NELL1, NES, NETO1, NEUROD1, NEUROD2, NEUROG1, NEUROG3, NGB, NID2, NKX6-1, NKX6-2, NLRP6, NLRP9, NMBR, NNMT, NOMO1, NOS3, NOX4, NPAS4, NPTX2, NPY, NR2E1, NRIP2, NRM, NRN1, NRSN1, NSG1, NT5E, NUMA1, NUP58, ODF2, OLFM2, OLFML1, OLIG2, ONECUT2, OPCML, OPRM1, OR10A5, OR12D3, OR1D2, OR2S2, OR5P3, OR7C2, OR8B8, OSBPL7, OTOP1, OTP, P2RX5, P2RY6, PAK5, PALM2AKAP2, PAM, PAQR6, PAQR9, PARP12, PARP6, PARVG, PATE2, PAX3, PAX4, PAX7, PAX9, PCDH12, PCDH8, PCDHA13, PCDHAC1, PCDHB15, PCDHGA12, PCDHGB4, PCDHGB7, PCOLCE, PCSK1, PDCD1, PDE4C, PDE4DIP, PDE9A, PDGFRB, PDLIM2, PDPN, PDYN, PENK, PF4V1, PGC, PGF, PGLYRP3, PHACTR3, PHLDA1, PHLDB1, PHOX2A, PIERCE1, PITPNM2, PITX1, PITX3, PKD2, PKMYT1, PLA2G2A, PLA2G7, PLAT, PLAU, PLCB2, PLCD1, PLCE1, PLD5, PLEKHB1, PLGLB2, PLSCR4, PLTP, PLXDC1, PODN, POU3F1, POU3F3, POU4F1, POU4F2, POU4F3, PPFIA2, PPIE, PPP1CC, PPP1R17, PPP1R2, PPP2R3A, PRAC1, PRAP1, PRB4, PRDM14, PRDM16, PREX1, PREX2, PRG2, PRG3, PRKAR1B, PRKCB, PRKCG, PRKCQ, PRKG2, PRLHR, PRMT8, PROCA1, PRR3, PRSS1, PRSS2, PRSS50, PRSS55, PRTN3, PSKH2, PTF1A, PTGDR, PTGS2, PTPN5, PTPN6, PTPRN, PTPRN2, PTPRO, PTPRR, PTPRS, PUS7L, PYGM, QRFPR, RAB11FIP4, RAB31, RAB36, RAB37, RALBP1, RANBP1, RARRES2, RASGRF2, RASGRP3, RASSF1, RASSF2, RASSF5, RAX, RBAK, RCN3, RDH5, RECK, REEP6, REG1B, REG3A, REG3G, RELN, REM1, REPIN1, RFLNA, RFTN2, RGPD5, RGS17, RGS7, RHOJ, RIMBP2, RIMS3, RIPK3, RNASE3, RNF220, RNF8, RNH1, RPH3AL, RPL31, RSPH9, RTEL1, RUNDC3A, RUNX1, RUNX3, RUSC2, RYR1, RYR2, S100A3, S100A5, S100A9, S100P, SALL3, SARM1, SCARA3, SCG5, SCGB2A2, SCGN, SCN2B, SCN3B, SCNN1B, SCOC, SCP2D1, SCRT1, SCTR, SCUBE3, SEC31B, SECTM1, SELPLG, SEMA3B, SEMA4A, SERPINA12, SERPINB12, SERPINE2, SERPINF2, SERPING1, SFRP1, SFRP2, SFRP4, SFRP5, SFT2D3, SGCB, SGCD, SH3TC2, SHANK2, SHISA4, SIGLEC7, SIRAL2, SIRPB1, SIX6, SLA, SLC10A4, SLC12A5, SLC13A5, SLC16A12, SLC18A3, SLC19A1, SLC19A3, SLC22A16, SLC22A2, SLC22A3, SLC24A2, SLC25A10, SLC2A10, SLC2A14, SLC2A5, SLC35G2, SLC38A4, SLC39A7, SLC4A11, SLC5A7, SLC6A12, SLC6A13, SLC6A15, SLC6A2, SLC6A3, SLC7A10, SLC8A2, SLC9A3, SLC9C2, SMAP1, SMPD3, SNAP91, SNCAIP, SNCG, SNX33, SOAT2, SOCS2, SORCS3, SOX1, SOX10, SOX11, SOX14, SOX2, SOX21, SOX7, SOX8, SPACA3, SPAG6, SPARC, SPARCL1, SPATA20, SPDEF, SPIB, SPON1, SPP2, SRD5A2, SST, SSTR4, SSUH2, ST6GAL2, ST6GALNAC3, ST8SIA2, ST8SIA5, STAC2, STAR, STC2, STK33, STMN2, STX1B, SUMO3, SV2A, SYDE1, SYK, SYN2, SYNDIG1, SYT5, SYT6, TAC1, TACR2, TACR3, TAL1, TAL2, TAMALIN, TARBP1, TBX2, TBX20, TBX21, TBXAS1, TBXT, TCERG1L, TCF15, TCL1A, TFF1, TGFBI, TGFBR1, THBS4, THPO, TIGIT, TIMP3, TINAG, TLCD3A, TLX3, TM6SF1, TM9SF4, TMC6, TMEFF1, TMEFF2, TMEM100, TMEM147, TMEM176A, TMEM204, TMPRSS6, TNFRSF10D, TNFRSF18, TNFRSF1B, TNFRSF8, TNFSF11, TNFSF8, TNNI3, TNNT3, TOX2, TP73, TPO, TRHR, TRIM40, TRIM65, TRIM74, TRIP10, TRPA1, TRPC1, TRPM3, TRPV6, TSPAN16, TUBB6, TWIST1, TXNDC15, UAP1L1, UBD, UBE3B, UCHL1, UCK1, UCN, UGT3A1, UGT3A2, UNC5CL, UNC80, UTF1, VGLL2, VIM, VSTM2L, VSTM4, VSX1, VSX2, VTCN1, VWC2, VXN, WNT6, WRAP73, WRN, WT1, XAF1, XCL1, XDH, XPNPEP2, YPEL4, ZBTB8A, ZDHHC3, ZFP37, ZFP41, ZFP42, ZIM2, ZKSCAN7, ZNF132, ZNF154, ZNF177, ZNF22, ZNF232, ZNF264, ZNF266, ZNF280B, ZNF285, ZNF300, ZNF366, ZNF385D, ZNF423, ZNF454, ZNF48, ZNF514, ZNF532, ZNF540, ZNF560, ZNF574, ZNF593, ZNF660, ZNF667, ZNF677, ZNF710, ZNF80, ZNF804A

Column: pone.0012616.s005.xls-genes_Cl1vsCl2_txt-Unnamed_1
Caption: this analysis resulted in the identification of 450 CpG loci (corresponding to 366 genes) (**Table S2**)  (0.09 MB XLS)  Click here for additional data file
Genes (351): ABCG2, ABO, ACADL, ACOT12, ACTA1, ACTC1, ACTL6B, ADAM12, ADAM23, ADAP2, ADCY4, ADCYAP1, ADD2, ADGRA2, ADRA1D, ADRB3, AKAP12, AKR1B1, ALDH1A2, ALDH1L1, ALOX15, ALPL, ALX4, ANKRD45, AQP5, ARHGDIG, ARHGEF25, ARL10, ATP8A2, B3GNT5, BARHL2, BCAT1, BOC, BTG4, C1QTNF5, CA7, CABCOCO1, CABP7, CACNA1G, CALY, CARTPT, CAVIN3, CBS, CCDC178, CCDC181, CCNA1, CCND2, CD8A, CD8B, CDHR1, CDX2, CELSR3, CHGA, CHODL, CHRNA4, CHST2, CHST3, CLIP4, CMTM2, CNTFR, COL11A2, COL12A1, COL1A2, COL23A1, COL6A2, COL7A1, COLEC12, COMP, CORIN, CPNE7, CPNE8, CPVL, CPXM1, CPXM2, CRABP1, CRHR2, CRIP3, CX3CL1, CXCL12, CXCL2, CXCL3, CXCL5, CXCL6, CYB5R2, CYGB, CYP24A1, DAB1, DAND5, DES, DKK3, DLEC1, DMRT1, DPYS, DPYSL4, DSC3, DYDC1, DYNC1I1, EBF1, EGR2, EMILIN2, EMILIN3, EMX1, EN2, EOMES, EPHA10, EPHA5, EREG, ERG, ESYT3, ETV5, FABP3, FAM163A, FAM167B, FAM20A, FAM43B, FAM78A, FAXDC2, FBN1, FBN2, FERD3L, FEZF2, FGF2, FGF5, FKBP1B, FLRT2, FLT1, FOXD3, FOXE1, FOXE3, FOXF2, FOXG1, FOXL2, FUT1, FZD2, GABBR2, GABRB2, GALR1, GATA5, GDPD5, GFI1, GFPT2, GFRA3, GJC1, GLP1R, GNG4, GPC2, GPR83, GPX7, GRIA4, GRIN2C, GSC2, GSDME, GSTP1, GSX1, GSX2, GUCY2D, H1-1, HAAO, HBA1, HBA2, HES6, HLF, HOXA13, HOXA9, HOXD4, HOXD9, HTR6, HTR7, HTRA3, IGF2BP1, IHH, INA, ISL1, ISM2, JPH3, KCNA2, KCNA6, KCNB2, KCNC4, KCNE3, KCNH8, KCNK12, KCNK13, KCNK17, KCNK9, KCNQ1, KIF1A, KIFC3, KIRREL2, KIT, KLK10, LAMP3, LBX1, LDHB, LHX3, LHX9, LIMD2, LMX1A, LRFN5, LYN, MACROH2A1, MATK, MBTD1, MCF2L2, MDFI, MECOM, MFAP4, MIXL1, MKX, MLNR, MMP2, MRC2, MT3, MYL9, MYO3A, MYOD1, MYT1, NCAM2, NDRG4, NECAB2, NEFH, NELL1, NES, NEUROD1, NEUROD2, NEUROG1, NGB, NID2, NKX6-1, NKX6-2, NMUR1, NPAS1, NPAS4, NPFFR2, NPTX1, NRN1, NSG1, NTRK3, OLFM2, OSR1, OTP, P2RY6, PAX7, PCDH8, PDE4DIP, PDLIM2, PDPN, PDX1, PFKP, PHOX2A, PITX3, PKDREJ, PLCD1, PLLP, PLTP, PODN, POMC, POU3F1, POU3F2, POU4F1, POU4F2, PPARG, PPFIA2, PPP1R14A, PRDM14, PRKAR1B, PRPH, RAB11FIP4, RAB22A, RAB31, RASGRF2, RASSF1, RBP4, RBP7, RCSD1, RECK, RIMBP2, RUNX3, RXFP3, SARM1, SCARF2, SCG3, SCTR, SCUBE3, SERPING1, SFRP1, SFRP2, SFRP5, SHC3, SHD, SLC10A4, SLC13A5, SLC16A12, SLC18A2, SLC19A3, SLC22A16, SLC2A14, SLC35G2, SLC5A7, SLC6A15, SLITRK3, SMOC1, SMOC2, SOCS1, SORCS3, SOX21, SOX7, SOX8, SPAG6, SPART, SPIB, SPOCK2, SRD5A2, SST, SSTR1, ST8SIA1, ST8SIA2, ST8SIA5, STAC2, STXBP6, SYNGR3, SYT9, TACR3, TAMALIN, TBX2, TBX21, TCF7, TLR2, TLX3, TM6SF1, TNFRSF10D, TP73, TRHDE, TRPA1, TRPC1, TRPV4, TTC9B, TUBB6, UCHL1, UCP1, UGT3A1, UGT3A2, ULBP3, UTF1, VCAN, WT1, ZBTB8A, ZFP41, ZNF23, ZNF540, ZNF660
